Source: Rummagene, which extracts columns of genes from supplementary tables. Genes are given as human symbols even where the study used another organism, and not in the table's order.

Genes (777): CXADR, LARP6, STEAP1, CCBE1, CCNDBP1, TNPO3, PEX5, SEMA3A, HMGCR, ARMCX1, ROGDI, ALDH1B1, GPD1L, LPCAT2, RNPEP, PDCD1LG2, FBXO2, EPB41, ST3GAL2, SQOR, SLC6A15, CMBL, CDKN1A, ECSCR, TIMM22, RHOB, RHOF, PRC1, METTL15, MAGOH, ARSA, DTX2, ZYG11B, LRRC17, DSE, MRPS2, CAVIN2, LRATD2, NIPA1, CCDC9B, SERPINE2, GLRX2, MBP, PLOD2, PLAU, NFIX, NCALD, ANKRD50, CPNE7, RAB11FIP1, WDR55, GDF15, COL4A1, PLEKHA3, LSM14B, ATP6V0C, VASN, TSR2, RNF149, KIF7, EHD4, PDLIM3, ITGB5, COXFA4L3, ADGRA2, COL12A1, SPRY2, NDFIP2, VPS13D, LRCH2, SDC1, CENPT, ARG2, SV2A, VPS37B, EIF2AK4, SMU1, NCAPG, NSUN4, C3orf38, SOD1, ELAC2, FGF2, LRRN1, CD274, LOXL3, TNFRSF12A, MSH6, PRRC2A, TMA7, SMTN, RPS6KA4, MELTF, SLC27A3, PDCD4, OSBPL2, NGFR, ATL1, FZD7, ALDH5A1, RNF26, ANO8, GDPD1, RHBDD2, HACD2, ITGAV, LAMC1, DPP4, CEBPD, DNAJC15, DNASE2, EFNB1, SLC38A7, TRAM2, ATP5MJ, HPCAL1, PTX3, AIG1, SYNGR2, FBLN2, TAGLN2, TUBB2B, HEATR5A, COPZ2, NAAA, AXL, PAPSS2, COX7B, KMT2C, CKS1B, CRELD1, MBIP, DGKE, MCM5, NPC1, LTBP3, NDRG1, TRPC4AP, PLEKHB2, TM4SF1, METAP2, HEATR6, MAP3K11, ITGA11, ERAP1, CHIC2, KRT2, C1orf198, ALCAM, LAMA1, PODXL, NEO1, MFAP2, DSP, GAS6, SLC25A23, SACK1H, FLRT2, TRIM2, PLCB4, ATP2B4, CAPRIN1, ATP13A2, ASNS, SEMA7A, KDM2A, FAS, FRS2, GFPT2, PPCS, SPTBN1, POLR2I, SLBP, EBAG9, OPA3, KIF5C, DISC1, ECE1, KRT16, MCEE, MCM3, SLC29A3, MACROH2A2, MICAL2, MMP2, ITPR2, SYNPO, ATM, MCM2, SEZ6L2, CRIM1, ENPP1, GSTM2, WAC, RREB1, SPARC, TCIRG1, UQCR10, PPP1CC, SLITRK5, ORC3, ARHGEF2, CREB3L1, SNX18, OLFML2A, PRRX1, GRAMD4, NEGR1, DHFR, PLAT, TSHZ3, PRDM2, PLCXD1, TMEM88, CDKN2A, NR3C1, NRP2, ARMCX3, TNFRSF10D, CWC25, PALM, GPC6, HOXB9, ITGA6, KRT1, MRC2, DNAJC21, RAB11FIP5, TMEM126B, NAF1, PRR11, LCOR, FAM169A, TAPBP, PHPT1, HOXC8, PAQR7, ACSL1, COBLL1, SMIM1, MCRS1, EHMT1, MGARP, ITGA4, ITGA1, STARD7, SLC19A1, TNC, CHMP1A, TMEM67, SLC38A2, ZMAT3, ARMC9, MAMDC2, NECTIN3, ASB3, TOR2A, ETHE1, SECISBP2L, COMT, CCNT2, GPR176, RASA2, TUSC3, LDAF1, HFE, PGK2, ZNFX1, OSBPL3, LRRC8E, WNT5A, FMC1, ADGRG6, PSMG2, TRIQK, PAPPA, P4HA2, GNG11, CD63, MOSPD2, TMEM200A, MED26, UBL3, GRAMD2B, RFTN1, LAMA5, CKAP2, PALM2AKAP2, KRT14, KMT2D, SEC24A, CD55, CHUK, TEAD3, PDLIM1, TRAPPC8, DPF3, SMG8, SLC35F6, ANLN, DENND2B, CHAF1B, ADAM12, TNNC1, ABLIM3, BAP1, SPRY4, PLEC, SHISA4, PMAIP1, LIMS3, BAX, ORMDL2, TXNRD2, SLC67A1, KRT7, CIT, JMY, CRYZL1, SCN9A, AMPD2, FHOD1, UHRF1, PARP14, CDH13, EMG1, EDIL3, CASP3, AP1AR, PLPP3, FHL1, INTS6L, LARP4, DGCR8, SLC18B1, DPYSL3, ZDHHC3, TSC22D2, GLRX, UBXN7, SLC3A2, DYNC2H1, MGST1, STXBP2, IGFBP2, FBXL2, RABIF, TMPPE, RANBP6, TMEM237, TNFSF4, NME7, MCAM, PIAS1, POMK, ITIH2, GRK6, SORBS2, LIMA1, STS, PSD3, DOK1, PZP, IL1RAP, PPP4R4, TAOK2, CDH6, DDR2, GXYLT2, ESS2, SERPINB1, TRIM22, LGALS1, ANTKMT, SNTB1, TTC38, EPHB2, UMPS, BLVRA, FBXO28, DDT, COLGALT2, CEP250, MYRF, NDFIP1, MMP1, SEC14L2, RTN2, DNAJA1, BCL2L12, RPS27, NDE1, IFT81, PCNT, TPBG, DCAF5, ACSS3, S100A4, MICB, FARP1, LGALS3, MGLL, CDK6, GAP43, ARL4C, TRMT1, PRXL2C, KDM1B, PEG10, ATAD2, TPM1, SOAT1, LGALS3BP, CEND1, MIEN1, FYN, SECISBP2, ZCCHC9, ZNF185, PROCR, CDC42SE2, SMURF2, ZNF639, KAT2A, NRK, LMO7, SELENOM, NABP1, ECD, RAB15, ANGPTL2, S1PR2, GOPC, TOP2A, KIF14, JUP, CRABP2, DNM1, AGPAT5, SGMS1, PMM1, LMF1, CCDC8, PRKRIP1, IRF2BPL, ILF3, RPA2, FN1, MACROD1, HEG1, PCLAF, LYN, PLGRKT, EPC2, ITGA7, ZFP57, TOMM20, ITGA2, HMOX1, COL4A2, ISYNA1, MTM1, RPL19, EMILIN1, ADD3, EPDR1, CTSZ, YEATS2, SERPINB7, EPB41L3, CLDND1, FKBP11, AURKB, CHAF1A, BAIAP2, RIPK2, SYTL2, LAYN, TMEM51, BTBD2, JUN, TXNIP, PDLIM4, F3, ERBIN, NEK9, KRT9, SLC7A5, STIMATE, LZTS1, CTIF, IDE, ARMCX2, RACGAP1, UBL4A, CDCA8, SSH3, DSC3, PIK3IP1, F2R, SPRED1, FRAS1, AKAP5, SDC2, TTYH3, GPAT3, FASTKD1, ANPEP, TBC1D9B, BDH1, BAG3, DPYSL2, TMEM131L, LRP11, PLXNA2, CEP57, HMGN4, ANKRD13A, TRHDE, TMEM9B, L1CAM, DYNLT3, EEF1A2, CLDN5, AMIGO2, LDHA, F11R, NID1, OPHN1, SMAGP, CDK1, TFAP4, LIN28B, PRICKLE2, THBS1, MKI67, CARM1, SC5D, BGN, SLC44A1, XXYLT1, NFATC4, TMEM25, ABCB6, RHBDF2, SORL1, MOB3A, CHST3, ZNF48, PRKAR2B, TGFB2, IFNAR1, CERK, SAMHD1, DIAPH3, LOXL2, ENO1, GPI, ALDOC, SLC12A7, RALGDS, RAB3GAP2, USP32, AK5, APOBEC3B, SULF1, TRMT6, ZKSCAN1, NTSR1, MYCT1, LDLRAP1, OBSL1, ALAD, CD200, PAG1, SLC22A3, TPCN1, HMGB2, MYO1B, S1PR1, SEPTIN6, UQCC3, SP110, GULP1, TPM2, PKP4, DNMBP, RPP25, SORCS2, INCENP, NEFL, CLCN4, RAB3D, KPNA2, TMEM154, CNTNAP1, ARL8A, ZMYM1, TRADD, RGN, HSPB8, SLAIN2, AP1S3, XPC, DGLUCY, TLE4, TRPV2, LCP1, COL6A3, SAMD8, ARHGAP12, NADSYN1, UACA, ZNF593, PLXNB1, FUCA1, EPS8L2, TES, TNFRSF21, OXTR, INAFM2, TNFRSF10A, EVI5, LTAP1, LRRC15, WDR7, KRT19, ARHGAP29, NF1, GNG2, SPDL1, TNS1, GSDME, NDST2, AFTPH, LTBP2, DYSF, LAPTM4B, USP13, ABCA2, UBE2J1, HTRA1, WNT5B, PIGW, LYPD1, COL3A1, FDXR, SPINT2, FZD2, CEBPB, NES, FOXP1, MYOF, MFGE8, MCM7, MTO1, TM7SF2, SLC8A1, SLC6A6, EEFSEC, AMACR, POSTN, MRGPRF, TMOD2, ADGRE5, UQCRC1, RGMB, PLCD1, ACTN1, FKBP2, GALE, ARHGAP23, ALPL, CIAO1, DNPH1, HNRNPA1L2, FAP, NIN, COL11A1, HYI, HECTD3, AKAP12, TSPYL1, MYEF2, HNRNPA3, VLDLR, DAP, NT5E, CASP6, HSPG2, WDFY2, PPME1, NHLRC3, CCND1, TRAPPC1, NPAS1, CPNE8, C1orf174, MORF4L2, RUNX2, TGFBI, GFUS, SLC4A1AP, PRNP, USP46, LETMD1, OPCML, PLAUR, FRMD3, ALDH2, PLBD2, LOX, NGRN, ADA, ADAMTS1, UGCG, FABP3, SERPINE1, EPHX1, PBX1, IGFBP3, KCNK6, SRFBP1, NEK7, LPCAT3, ADGRG1, MCM4, TCF7L2, EFEMP1, PCOLCE, NOCT, RAC2, ST7, CDCP1, SDF2, TIGAR, SIX1, TMEM98, NIBAN1, FAM114A1, PFN2, ANK2, BST1, CLSTN3, STC1, TRMT61A, ZCRB1, TMEM35A, CDK2, ITPR3, PLPP2, SARM1, SFRP1, DNM1L, GNL3L, NCOR1, MPV17L2, ENG, NEMP1, PM20D2, COG5, DSEL, PRR12, SLC20A2, TNRC18, ARHGAP22, ACBD6, TGFBR2, NAGLU, ERMP1, SELENOK, MME, LRRN4, ENAH, HMGA1, HRNR, FDFT1
Column: jci-135-181630-s034.xlsx-BW1065_DIAanalysis_candidates-Genes

Genes (56): MYADM, PI4K2B, DNAJA1, F2R, PTPN14, ISCA1, HSPA2, HSPA8, LRP10, SDCBP, MTCH2, BNIP3, GJA1, RNF149, ROCK2, TMEM200A, SQSTM1, CHRNA1, DNAJB14, BAG3, DNAJB12, NDFIP1, TGFBR2, CHMP5, GINM1, TMEM59, STUB1, LOX, RNF213, UGCG, HSPA1L, CRAT, MCU, DYNLT1, DNAJB6, CRYZ, UBE2M, C5orf15, KRT34, ITM2B, ACSL3, WBP2, SHTN1, DNAJC16, HSPA6, PDXDC1, MLF2, SLC39A1, DNAJA2, NDFIP2, SFXN3, ASCC2, CKAP5, HSPB8, GNPDA1, AXL
Column: jci-135-181630-s035.xlsx-SignificantFDR0_01_WT_vs_EV-T_Gene_names

Genes (12): NSD2, TGFB2, NDUFS2, BMPER, TBX20, DDR2, ENG, AFF3, JUP, PKP4, COL24A1, FBLN2
Column: jci-135-181630-s040.xlsx-Fig5E-gene; jci-135-181630-s040.xlsx-Fig5F-gene

Genes (15): L1CAM, ENPP1, COL3A1, TGFBR2, EFEMP1, RUNX1, CDK1, PRRX1, TGFBR1, ITGA6, MKI67, COL11A1, ACTA2, TGFB1, RUNX2
Column: jci-135-181630-s040.xlsx-FigS5C-gene

Genes (44): MYBPC3, PDE3B, NTM, NRXN3, FER, DLC1, IL18R1, RBM47, FRMD4B, ABCA6, EPS8, PTPRC, SKAP1, CD163, PLA2G5, ANK3, PPARG, KIT, XKR4, ARHGAP15, RYR2, MGST1, SLC24A3, DCN, FRMD3, ST6GALNAC3, ACACB, PTPRM, CDH19, FMN1, ABCA8, VWF, LDB2, PLIN1, EGFL7, ANKRD44, NR2F2, PARP8, RBM20, NRXN1, TTN, MRC1, NEGR1, MLIP
Column: jci-135-181630-s040.xlsx-FigS6C-features_plot

Genes (18): APOD, CFD, FN1, PCOLCE2, ABCA9, JUNB, NOX4, UAP1, GPC6, GSN, DAAM1, STAT3, ADH1B, OSMR, RIPOR3, FGF14, ELN, MFAP5
Column: jci-135-181630-s040.xlsx-FigS6E-features_plot

Genes (11): COL21A1, COL4A2, PDGFD, FGF1, PDGFA, POSTN, CFD, ITGB8, TIMP3, COL4A1, PCOLCE2
Column: jci-135-181630-s040.xlsx-FigS6G-gene

Genes (23): CFD, COL4A2, PKP4, TIMP3, PCOLCE2, COL4A1, POSTN, TGFB2, NDUFS2, FBLN2, PDGFD, ITGB8, FGF1, COL24A1, JUP, COL21A1, PDGFA, NSD2, BMPER, TBX20, DDR2, AFF3, ENG
Column: jci-135-181630-s040.xlsx-FigS6I-gene

Paper: PMC11684812
